Source: Rummagene, which extracts columns of genes from supplementary tables. Genes are given as human symbols even where the study used another organism, and not in the table's order.

Genes (11): IL7, VEGFA, IL2, IL15, IL5, IL4, IL10, IL17A, IL6, CCL2, IL13
Column: mmc1.docx-4-Unnamed_0

Genes (9): IL5, IL13, CCL2, IL2, IL10, IL6, IL4, IL7, IL17A
Column: mmc1.docx-31-Unnamed_0

Genes (10): IL10, IL6, IL15, IL4, IL17A, IL2, CCL2, IL13, IL7, IL5
Column: mmc1.docx-34-Unnamed_0; mmc1.docx-37-Unnamed_0

Paper: PMC13676721
